Paper: PMC10704986
Gene lists read by software from the paper's tables and supplementary files (Rummagene). Names were converted to human gene symbols, whatever the organism studied; row order is not kept.

Column: peerj-11-16553-s001.xlsx-Fig_6B-Assay
Caption: Raw data related to Figures 2–7  Click here for additional data file
Genes (89): ACAN, ADAMTS4, AGER, ASPM, ATP1A1, B2M, BMP2, BMP4, BMP6, BMP7, CCL19, CCL2, CCR7, CILP, COL10A1, COL1A1, COL1A2, COL2A1, COL3A1, COL5A1, COL5A2, CTNNB1, DIO2, DKK1, ELF3, EPAS1, FGF18, FGF2, FMOD, FRZB, GADD45B, GAPDH, GUSB, HIF1A, HMGB1, HPRT1, HTRA1, IGF1, IHH, IL17A, IL18, IL1A, IL1B, IL6, MAPK1, MAPK14, MAPK3, MAPK8, MATN3, MMP1, MMP13, MMP2, MMP3, MMP7, MMP9, NFKB1, NFKB2, NOS2, NOTCH1, PTGS2, RUNX2, S100B, SELENOH, SIRT1, SLC25A16, SLPI, SMAD1, SMAD2, SMAD3, SMAD5, SMAD9, SOX9, TGFBR1, TIMP1, TLR2, TLR4, TNC, TNF, TNFRSF11A, TNFSF11, WNT1, WNT3A, WNT4, WNT5A, WNT5B, WNT6, WNT7A, WNT8A, WNT9A
